Gene lists read by software from the paper's tables and supplementary files (Rummagene). Names were converted to human gene symbols, whatever the organism studied; row order is not kept.

Genes (9): ATN1, ATXN1, ATXN3, ATXN7, GAPDH, HTT, NES, PAX6, SOX1
Column: 18_2020_3596_MOESM1_ESM.docx-3-Name
Caption: Supplementary file1 (DOCX 3704 kb)

Paper: PMC7904544
